Gene lists read by software from the paper's tables and supplementary files (Rummagene). Names were converted to human gene symbols, whatever the organism studied; row order is not kept.

Genes (308): AADAT, ABCB1, ABCB4, ACKR2, ACP3, ACSBG1, ADAM10, ADAM2, ADAM32, ADAMTSL1, ADGRG3, AGR2, AGR3, AHR, AIFM3, ALCAM, ALX4, ANKRD30B, ANKRD55, APCDD1, APELA, APOBEC3H, ARL9, ARMCX2, ARX, ASB9, B3GAT2, B3GNT7, BCL2L15, BPIFB4, C11orf87, C2orf80, C4orf36, C6orf141, CA8, CAMK1G, CCDC3, CCND1, CD1D, CDK6, CDKAL1, CFAP418, CLCF1, CLDN11, CLIC6, CLTRN, CNGA1, CNTN5, CNTNAP3, COL17A1, COL4A6, CPAMD8, CPNE4, CRIP3, CSKMT, CST6, CTH, CTLA4, CXCL11, CYP2D6, CYP39A1, DAAM2, DAB2, DGKI, DHDH, DIO3, DIRAS2, DKK1, DLL1, DLX3, DMRTB1, DNAH11, DNAH8, DNER, DUOX2, DUOXA2, EDN1, EDN2, EDNRA, ELF3, EMSY, ENTPD3, ENTREP2, ERP27, EVX1, F12, F5, FAM131B, FAM162B, FAM167B, FBXW10, FER1L6, FGF17, FGF19, FGF20, FGF3, FGFBP1, FNDC7, FOXQ1, FREM3, FUT2, FUT8, FZD10, GABRA5, GADD45B, GALNTL6, GC, GCOM1, GDF15, GFRA2, GIPR, GJB3, GLIS1, GNB5, GPR12, GPR151, GPR85, GPRC5A, GRID2, GSTA1, GUCY2D, GVQW3, H1-1, HABP2, HAPLN1, HEPHL1, HES2, HFE, HHIPL1, HOXA13, HOXA5, HOXA6, HOXB3, HOXB5, HOXB6, HOXB7, HOXC12, HS3ST5, HSD17B2, HTR7, IFT46, IKZF3, IL11, IL12RB2, IL18, IL31RA, IMMP2L, IRX3, IRX5, IRX6, ITGAE, KCND2, KCNQ5, KCTD14, KIF25, KRT15, KRT7, KRT80, KRTCAP3, LAMB3, LAMB4, LCK, LCN1, LGI2, LHCGR, LIX1, LMX1A, LRP12, LRRC15, LRRC49, LRRTM1, LY6G6D, LY6G6F, LY6G6F-LY6G6D, MAGI3, MALT1, MCTP2, METTL21C, MGAT4C, MLLT3, MMP25, MNS1, MORC1, MPHOSPH6, MPP4, MSX2, MT1A, MTNR1A, MYC, MYO1E, MYZAP, NAGS, NDST3, NEU4, NEURL3, NFKBIZ, NKX3-2, NOX4, NPIPB7, NRN1, NTM, NUGGC, NWD2, OGFRL1, OLFM1, OLFM3, OTP, OTUD1, PAEP, PAX5, PDE1C, PDE4D, PGCKA1, PI3, PIWIL1, PIWIL2, PKP3, PLEK2, PLPP4, PNMT, POU2F3, PPFIBP2, PRAC1, PTGER2, PTGS1, RAB3C, RASD1, RASGRP1, RASSF6, RFX6, RGS10, RNF183, RRAD, S100A6, SACK1E, SAMD13, SATB2, SBSPON, SCEL, SEMG2, SERPINB5, SERPINI1, SFN, SGMS1, SHISA6, SLC14A1, SLC14A2, SLC16A8, SLC16A9, SLC27A5, SLC27A6, SLC35F2, SLC5A8, SLC6A17, SLC6A4, SLC6A6, SLC7A6, SLC9A5, SLPI, SNAI2, SORBS2, SPACA3, SPCS3, SPMAP2, SPRR2F, SPRY3, SPTBN5, SPTLC3, SSTR1, SUGCT, SULT2B1, SUSD5, SYT16, TAC1, TACR2, TBX5, TCIM, TENM1, TEX30, THAP12, THSD7B, TLX2, TMEM158, TMEM243, TMEM255B, TNFRSF18, TOX3, TPH1, TPST2, TRIB1, TRIM43B, TRPM6, TTC29, TWSG1, UBL4B, UGT1A1, UGT1A10, UGT1A4, UGT1A6, UGT1A7, UGT1A8, UGT1A9, UGT8, VEGFC, WDR86, ZMAT4, ZNF276, ZP2
Column: 41467_2025_57926_MOESM3_ESM.xlsx-Supplementary_Data_2-Supplementary_table_2_DEGs_identified_in_human_Wilms_tumor_with_versus_without_ENL_mutations_in_TARGET_dataset

Genes (145): ACSL3, ACSL6, ACTA1, ACTC1, ADA, ADAM21, ADAMTS12, ADGRV1, AGBL4, AJM1, AP3B2, ATP1B2, ATP2A1, BARX1, BCL2, BEND4, BEND6, C1orf105, CACNA1E, CACNG1, CAMK2A, CAMKV, CCK, CDH15, CDK5R2, CFAP77, CHRM3, CHRND, CHRNG, CITED1, CKM, CLSTN3, CNTFR, CNTNAP5, COL14A1, COL24A1, COL6A5, CPEB1, CYP4F22, DOCK9, EGFLAM, EXOC6, FAM184B, FAM240C, FLRT3, FNDC1, FNDC10, FOXP1, GALNT13, GALNT17, GBX2, GDAP1L1, GFRA3, GPR162, GPR50, HJV, HOXD10, HOXD11, HOXD9, HRC, HRK, HS3ST4, IGF2, INS-IGF2, IP6K3, JPH1, KCNH2, KIF19, KLHL32, KLHL41, KREMEN2, LGALSL, LMOD3, LRAT, LRRC30, LRRC7, LRRTM4, MAP1LC3C, MAP4K1, MMP23B, MYBPH, MYH7, MYH8, MYL11, MYL4, MYO16, MYRIP, NHERF1, NPHS1, NR5A1, NRG3, P2RX5, PABPC5, PCSK2, PIP4K2A, PKDCC, PLD5, PNMA2, PRKG2, PRLR, PTPRQ, RASGRP4, RGMB, RIMS4, RRAGD, RSPO1, RYR1, SEMA3D, SGCA, SHISA3, SLC29A1, SLC51B, SLC5A12, SLC8A3, SLCO6A1, SMTNL1, SPRN, ST6GALNAC5, STAC3, SYCE1, SYN2, SYNPO2L, SYT14, TACR3, TAS2R38, TCF21, TDRKH, TEKT1, TESC, TMEM121B, TMEM38A, TNFSF13B, TNNC2, TNNI2, TRDN, TXLNB, UNC45B, UST, VCX, VEGFD, VIL1, VSTM2B, VSTM2L, XPNPEP2, ZNF727
Column: 41467_2025_57926_MOESM3_ESM.xlsx-Supplementary_Data_2-Unnamed_4

Paper: PMC11909213
